Paper: PMC8914539 (part 2 of 2)
Source: Rummagene, which extracts columns of genes from supplementary tables. Genes are given as human symbols even where the study used another organism, and not in the table's order.

Column: Table_2.XLSX-Gene_Lists-ARPP21_Targets
Caption: lists relevant for human ASD using a hypergeometric gene overlap test (Figure 1B and **Supplementary Table 2**)  Gene lists used to generate Figure 1B  Click here for additional data file
Genes (1906): SYPL1 B2M MKLN1 TMEM201 MIER3 PHF14 GANAB TGIF2-RAB5IF MAPRE2 ZNF770 PLEKHA3 SOD2 EVI5 PTTG1IP NR1D2 SBNO1 COX15 SETD7 FBL SOCS4 WAC ZBTB34 FAM241A TMEM50A ATP1A1 ZNF24 HPRT1 MAP3K2 EIF1AX PRRG1 UBN2 CHIC2 MAPRE1 NAPA ADI1 RPL15 LRRC8B TMED9 HACD3 DENR CKAP2 SETD1B PDZD8 SPC25 ASB7 TRAM1 WWTR1 XRN1 RDX RC3H1 MPI CSNK1E G3BP1 OSTM1 NUDT3 OGFRL1 SESN2 FUBP1 DIABLO NAPB DYNLL2 REEP3 GLO1 ZBTB41 HOXA9 RETREG3 CHD1 TGFBR1 XPO1 SNAP23 ACTR1A AHCY TUBA1B IFT54 NCBP2 RPRD1B UBA6 SUDS3 ATP5F1B PRP4K SLC71A2 RBPJ DCTD AKT2 POLR2C BARD1 CNN2 SPAG9 ASPH PIM3 HSP90B1 PVR VPS4B WWOX TIA1 TRIM35 GOLGA3 TXNDC5 XPO4 CLCN7 MACIR MBOAT2 SNAP29 ZNF100 U2SURP KIF11 HIBADH KMT2D MRPS10 SPCS3 METAP2 FBXL17 LONRF2 G2E3 MAP3K7 CDC73 USP7 GLOD4 MACROH2A1 TMED4 RNF138 SATB2 NAA15 PSMB2 VEZT CELF2 ATXN1 PIAS2 LGALS3BP HNRNPC ETS2 DLD UCHL5 ATP6V1G1 DR1 UBE2W PRKAA2 LGR5 AFDN MED13L HMGN4 CHD4 ADAR SDCBP SRSF6 APPBP2 FAM8A1 DCUN1D5 TMPPE TNPO1 ICMT NCDN ZFHX3 ZNF609 SLC23A2 CDK6 DPY19L1 HDAC3 MYC PRKCSH RPF2 SESN3 SLC39A1 PPP6R3 GTF3C4 LPCAT2 ENY2 ZNF726 WDR82 CPSF6 SLC4A7 WEE1 ARF4 FBXO30 LAMP2 CDK2AP1 MBTD1 TPD52L2 B4GALT6 CSDE1 LRPAP1 CNBP ZWINT H3-3B TRABD KCTD12 ZC3H13 MRTFA YY1 UBE2K ID3 NDC1 ARGLU1 EPB41 UCK1 ATG12 SIGMAR1 LMNB1 SPC24 SEH1L THRAP3 NUCKS1 ABCB10 SERINC1 NDFIP2 PTP4A1 NUDT21 AEN DSG2 CCNF RAN VHL TOMM22 CAMTA1 MYEF2 NUP58 FAF2 TOMM20 NEK4 C6orf89 AIRIM ZBTB33 NPTX1 H2AX DARS2 RPL22 WARS1 ARL6IP1 HOXB7 ATP6V0B SLC35E1 RNF114 TMEM97 GIGYF2 FAM91A1 PRKAR1A ACTG1 ARLN GTPBP4 CEP97 SMCHD1 MRPL19 ATP2C1 ADIPOR2 CCDC47 TMEM170B MYL6 ZDHHC9 DNAJB14 HOXD13 HUS1 TMEM129 AP3D1 SLK INO80E CCDC122 OAZ1 CEP44 MRPS12 LEPROTL1 PHIP DPY19L4 TMEM109 DDX6 GMCL1 TMOD3 PAFAH1B1 PITPNA MYBBP1A KHDRBS1 ZNF644 HNRNPD NOL9 LTAP1 SMARCD1 LSM5 ZNF281 TFCP2L1 MMGT1 PPIL4 TAOK1 PDCL KDM5A NEK7 MRPL12 GSPT1 GAN CACNA2D1 CMTR1 GABARAPL2 PAICS PRELID3B RNF187 SLC25A11 PTBP1 WDR5 ACSL3 ACTMAP KPNA4 GTF2H3 SAR1A STRAP KDELR2 PHB2 LPGAT1 TRMT10A CREG1 VPS13C EFNA5 CCNT1 UBE3C TMX1 SLC30A7 GATD1 GSK3B TLE1 RHOA ZSCAN18 DYNC1LI2 CHTOP PSMB4 ZNF800 POLR3K RASSF3 LIN7C ZNF106 GAS1 MFGE8 CDC42 MBD3 SRSF1 EBF3 CALM1 CDC27 HMGB2 MCL1 NF1 TOR1AIP2 SLC38A2 STK26 CDK9 SELENON SND1 SLC2A1 RCC1 NAA30 FSTL1 CLDN12 LETMD1 OTUD6B GATD3 B4GALT5 GLB1 ERI1 GALNT4 COX8A NAA50 DKC1 SRSF2 FMR1 ZNF706 SNRPB TOMM5 SF1 MORF4L1 SLC19A2 PSMD12 SLC39A9 PAPOLA PPP1R12A SZRD1 PPP1CB PCBP1 ZFAND3 SLC44A1 NEK6 GINS3 NOTCH2 SLC2A4RG PPP4C GRPEL2 SRSF11 RANBP1 ILF3 GET4 CDCA8 TENT4B NUP153 ADAMTS1 RBBP5 RO60 TMEM248 PTGES3 IKZF5 E2F3 SACS PSMA1 SEPTIN10 BAZ1B RAVER1 PTMS FSD1L SOX4 FGFR1OP2 RAB5IF GOLGA7 MGST1 SURF4 MRPS2 ZC3H10 SP1 SAE1 PRRC2C EAF1 CSE1L NAP1L1 TMCO1 NFXL1 YWHAB TRAPPC2 PIN1 PDCD4 GID8 PBDC1 NPLOC4 IP6K1 ZBTB6 GPI POLDIP3 RLIM UBE2E2 ATP13A3 CDC5L RAPGEF6 AP2B1 DDX3X ARK2N AZIN1 SENP1 RPL13 RAP2A PPP2R2A STK24 TTC33 CDC50A CREB1 MRFAP1 CSNK2A1 RCOR1 CCDC117 SOAT1 MPRIP PGAP1 HP1BP3 CLTC EIF5A ARID1A WDTC1 MAGT1 TULP4 MLF2 SFXN1 AP1S2 EFNB2 HES6 SFT2D2 RPA2 CORO1C GOLT1B NME3 DUSP19 CCT2 NFYB SCARB2 RB1 CAPZB MGAT4A CSNK1D ANKRD10 STX16 TGIF2 HOXA10 TSPAN31 ZNF850 ABHD17C EDEM1 STK38L PFDN1 MTPAP ID4 SPG21 GART AMFR DAZAP1 ENSA YWHAG MPZL1 CHMP1B ELOA USP22 DICER1 SF3B5 NFAT5 SLC7A11 FAM199X XPO5 IMPA1 OTUD1 ZNF45 PYGO2 YME1L1 GPM6B MED10 IFT70A ZNF736 SMNDC1 KPNA1 STARD7 TNFRSF10B INTU SPAST RAB18 VAPA CDK1 HNRNPH1 PANK3 SRPRB CKAP4 PBRM1 CCNY CBX3 DDX5 MARCKSL1 PFN2 CFL1 RBM14 SLC7A1 TMED2 ASF1B POGLUT3 SREBF2 BCL7A RBM12B SCAI KPNB1 MTF2 YIPF5 SLF2 HMG20A SLFN11 COLGALT1 DAG1 CPEB2 DAZAP2 KRAS SMARCE1 ITM2B SLC35G1 TRA2A HYCC1 WDR44 C1orf35 MSI2 STK35 KLHL11 ITPR3 AP3M1 N4BP2L2 ADD1 BSG CPNE8 CHCHD3 GNB1 CHERP AGPAT3 PARP1 CALM3 NUBP2 TNKS2 CDV3 TTC39B CKB TMEM167B TMEM65 SLIT2 TMX3 EI24 CTDSP1 BBS10 PDS5B C6orf62 SLC11A2 RPN2 AGFG1 MTA2 MOB1B RAB1B ABCC4 UBN1 MYH9 YAP1 TLE5 PPP1R14C VBP1 ATP6AP2 NUP155 RCC2 SLC29A1 PTCH2 LBR CPSF7 PUM2 PPM1A LNPEP UBE2G2 HNRNPF TBC1D24 UBE2E1 MTAP GMFB TSPYL1 HYOU1 STX2 SPPL3 CD81 MICOS10-NBL1 CALM2 ACOT9 CREB3L2 ZC3H12C SMAD2 NDFIP1 SEMA4D ELK4 TM9SF2 KHSRP MDH2 TOR1AIP1 SCAMP2 LRRC58 PELO ACADM ZFP36L2 ARHGAP19 ZBTB44 DDX42 ERO1A TAGLN2 TSNAX CLCC1 APP PABPC4L HCFC1 ATP6V0C HMGCR POC1B-GALNT4 TRIR CDK2 SMARCA5 PTP4A2 ESYT1 DCUN1D1 TMEM123 NHLRC2 MIMS1 TBC1D4 ATXN7 CHMP1A SKA2 FBXO21 RRM1 RBMX IRF2BP2 SLC60A2 GOLPH3 RNPS1 AP3M2 DERL2 ARPC4-TTLL3 PYGB AMD1 TNRC6B RNASEK EXOC5 NAT9 EPB41L2 NUDT19 ZNF677 TTC5 ZNF607 DIAPH1 SHMT2 VPS26A HMGN2 PITHD1 UFM1 ST13 SAR1B TMEM170A MTMR4 TMEM209 RORA SPRED1 YKT6 BTG1 USP46 METTL16 H4C8 ADNP H1-10 CD164 PSMA4 SUPT16H MED28 ATXN7L3B ZNF273 DMAC2 MED14 FBN2 IPO8 AEBP2 PGRMC2 C3orf52 BTF3L4 ITM2C RNF40 ESCO2 GATAD2B ZNF292 NUP43 CHRNA7 EIF4A1 TRIM33 GRB2 SLC26A3 POC1B CHRAC1 RNF152 ZDHHC2 ZNF451 CDHR5 RAD23B IPO7 LMO4 TMEM182 HOOK3 HNRNPU RNF41 CD276 YRDC WNK1 CDC42SE2 HMGA2 PRMT6 HNRNPA2B1 AVL9 DTYMK EIF3E HNRNPA3 PTPN11 ATP5MJ PPP1CC PTPRS SHPRH PABIR2 RAB10 FSBP SYT9 OCRL TFAP4 ALDH1A2 CCDC86 ZNF703 ZNF649 AHCYL1 PRDX3 CD2BP2 ZBTB18 BLMH LSM14A SELENOI CUL4A CPNE1 STC2 YWHAE ARL1 RTN4 CPD MYO6 CA8 SLC25A30 FAM135A TMED10 UBE2A ARPP19 MED6 PCNA FBXO5 MTPN AKAP8 CHSY1 RHOB GPAM SERINC3 H2BC12 KDM6A AXIN1 FAM76B ARF6 MRPL49 PHF6 PRNP RNF38 UBE2Z EEF2 ARHGAP5 TMEM161B ABCE1 CCND1 STARD3NL PAK4 NDUFAB1 SGTA PGAM5 AGRN BIRC5 ZNF699 GTF3C1 CNIH1 NDC80 MBNL2 MAP3K15 EIF4G2 ELAVL2 GPR107 KDM7A UBR7 C5orf24 LMNB2 CBX5 ILRUN LEMD3 TMED5 ATP11C ATAD1 AASDHPPT ATL3 EIF4EBP2 GOLIM4 CDKN2A PPP2R1A KPNA6 PDXK CYRIB MFAP3 PRDX6 RAD54B GPBP1L1 SKI ARF5 ZNF577 GPX4 SGMS2 SERP1 NR3C1 MAD2L1 STT3B FOXC1 GLUL PCBD1 DDX21 ZNF711 PPIA ZNF148 AAGAB FUBP3 LUC7L2 C1orf198 GATA6 TLE3 PKN2 SLC25A36 KCNJ3 CYTH2 RNF122 EIF6 HOXB9 GOPC TRPS1 CWF19L2 UBE2N SP3 KIF2A CBX6 HNRNPAB PRICKLE4 CPEB4 ATP6V1B2 SUCO CTSD GALNT1 ZKSCAN8 ARL5B CFL2 RAB8B OSBPL10 NOLC1 BTBD7 MMS22L ZBTB10 RHOBTB3 MCM3 RHBDD2 RPL23 LARP4 RIT1 SLC25A10 ZNRF2 TMEM181 SEC62 NAB1 BSDC1 CRK CASD1 SLC35D1 UCHL1 XPR1 MRPL34 UBAC2 PARD6B HNRNPM PDLIM5 RBBP4 PREPL GDAP2 LCLAT1 CSTB IPO5 RNF2 PRKDC PLEKHA1 TXLNA GXYLT1 FBXO3 STARD4 OTULIN NEMP1 AK2 PAIP2 TCF4 KIF23 COL25A1 NSD2 QKI NBN PNISR GPD2 ANKRD52 MDN1 IRAK1 CALU FAM53C USP31 CSNK1A1 LITAF GYS1 MACF1 CPEB3 SLC25A24 PRPF38B CLUH PRKACB VMA21 PPP4R2 ATP2B1 C21orf91 ASB3 TMEM59 JUND COQ7 ZNF529 CDH2 MAT2B STYX TP53INP1 CACUL1 CNOT7 UBE2V2 TRAFD1 DCK SUN1 BRWD1 PCNX1 EEA1 BBS2 EXOSC6 UGCG STAG2 PELI2 ZNF518B SPECC1L ZNF146 ELMOD2 JADE3 PSAT1 RFX7 TFRC MAPK1 NRAS ZNF747 B4GALT1 DNMBP DCBLD2 TMEM50B AHSA1 FNDC3A ALDH18A1 EIF3B ELK1 CANX EIF2S3 PABPC1 CD151 MDM2 INSIG1 UBQLN1 HNRNPL POLR2E ZIC2 RAP2C RALGPS2 CDC34 PSMC3IP MTX3 SMARCB1 DNAJA3 GPR63 PLA2G12A RFWD3 SLC39A14 PTPN14 CTNNB1 PRPS1 SRRM1 CPNE3 PLOD1 OAZ2 MTMR1 MRPS16 TM9SF3 EIF4EBP1 SLC1A5 ZNF772 CERT1 TSC22D2 PPIG XPO7 AAMP ZNF283 ACTN4 C1QBP CMTM6 LMAN1 NFYC HS2ST1 PSMC4 SLC38A1 SQSTM1 ZNF91 HOMER2 BRD4 SCML1 TRIM65 COQ8A FBXO31 UVSSA GDI2 CHEK1 UBA52 CHLSN QSER1 APH1A FGF5 SLC7A5 EML4 UBE2D3 SLC35F5 MED13 MRPS27 FZD3 KLHL21 XIAP BLCAP CNOT6L WDR36 MAP2K1 BET1 RBM12 ADAM10 UNC119B PAPOLG TP53 MIDN CTTN TMEM164 ZNF543 FAM217B NME4 DHX33 BLOC1S6 SLAIN1 HDAC2 SPOPL GRINA FOXRED2 MIGA1 ZNF805 POU2F1 CPSF4 POFUT1 FAM169A SPTLC2 ZXDB EIF5 MIER1 NFIA AP1G1 VGLL3 RTN3 PEA15 PTBP2 HELB PTBP3 PRDX1 PA2G4 TMEM41B ZNF780A DLX2 RRM2 PPP3R1 CSK ZNF462 LPCAT3 DCTN5 SRCAP BCOR BRWD3 UBP1 PPM1F NEK9 TSC22D3 ZNF460 ELOVL7 DDX56 ELOB BEX3 USP9X FRRS1 RIF1 ECHS1 TPT1 TRUB1 HDGF GPATCH2 GFPT1 CTDSPL2 DEGS1 AP1M1 QTRT2 RAB5B PFN1 ANKUB1 RAE1 H4C11 RYK SUGT1 UTP15 CKAP5 CASK CAPZA1 POLE3 ERMP1 ALKBH5 MON2 CTPS1 DYNLL1 SF3A1 UBE2B KATNAL1 SMARCC1 M6PR CNNM3 VAV2 PTPN9 FAM168B TTLL12 USP33 ZNF217 MAZ SYDE2 SKIL ERH PDS5A CIP2A DCTPP1 SMC1A WDR83OS YOD1 RANGAP1 ZNF678 ZFP91 DESI1 NRP1 MEAF6 ZNF551 DCUN1D4 GTF2A1 ADIPOR1 DDIT4 ZFR HMGA1 CYB5B SLC6A15 SAMD4B BPNT2 PTGFRN RAB11FIP1 CIRBP BRPF3 SNX12 ADSS2 TMEM64 SEC11A PTPA LRIG2 TNPO2 MANEAL TUFM LAMC1 ZNF326 CDC23 TMEM192 JPT1 FMC1-LUC7L2 PPP2R1B PRKACA CAMSAP2 MMD CNOT6 DCP2 BCAT1 AMMECR1L CRNKL1 GNL3L DMKN KIF18B BBX JAGN1 ZNF227 DNAJC10 MYDGF MTR ATF2 YBX3 IGF2BP1 MCM2 ANP32A PAWR ZBTB21 ATXN2L MTCH1 PRKAB1 CCND2 TBCEL PDCD6IP MBNL1 FADS2 JMJD4 CREBBP TSR2 GABPA CDCA4 MDFIC STIP1 SPIN4 PMAIP1 PLS3 ZC3H11A SCYL2 DGKH SMG1 HELZ NCLN SLC30A1 HRK LPIN1 RFC3 ERO1B FAT1 PHF23 KIF5B ZNF85 SELENOF CALR DESI2 TUBGCP3 ZC3H4 TSPAN3 TYMS U2AF2 KLHL15 ATL2 HNRNPA0 DOCK4 PBX1 RRP15 PCGF6 HNRNPUL1 TSGA10 FBXW11 KLHL28 PAFAH1B2 RALY VPS36 MAK16 ABHD2 FLVCR1 STOML2 RAB6A AP1AR BCL10 RAP2B TMPO UBE2L3 NUDCD2 GOLM1 C9orf78 SUZ12 UPF1 RAB14 C4orf46 ZNF714 NUDCD3 ELAVL1 SMAD5 ETNK1 JTB TES SCML2 ARF1 ZNF550 SSR3 AGO3 MARVELD2 SMG7 ORMDL3 HOXB2 RBM3 PRC1 SMARCD2 LRRC59 PPIF SGPL1 AKIRIN2 NET1 ABI2 EMC1 SREK1IP1 NDRG1 IDH3A PPM1B GUCD1 GCLM TAF9B RAB2A ZNF664 BCL11A PEX5 DHX15 MSMO1 PPIL1 TIMM13 CDIPT STAT3 SCAMP1 KBTBD6 CCT3 CREBZF PCBP2 CMPK1 MAP2K3 PSMD11 GCFC2 RCN1 SLC12A2 PAK2 PDXDC1 PRPS2 LAPTM4B CCNG2 SEC61A1 EIF4G1 COPS2 RAB5C EPHA7 CCT7 SLC30A6 SPIN1 LRP12 DCAF8 YWHAZ RBM27 NUP62 SLC16A1 FRS2 PTPRG CMTM4 COPS7A ING4 TMEM9 DDI2 ACSL4 SEC23A GNAQ GINS1 SEC24A REST ENO1 CHTF8 YTHDF3 ARIH1 XRN2 INTS6 TOP2A SMIM13 ACBD3 SSH2 ZMPSTE24 PTDSS1 MAX USP37 WDR48 BNIP3L FAR1 ARPC5 IER2 SCD ELAC2 CEPT1 HDIP1 KLHL8 CAPZA2 ZNF652 KIF3A ATXN3 GLS TMA16 CENPV CDC25A RBFOX2 ARPC4 NXPE3 CAMK2D SRPK1 ZNF681 RPL30 MAPK1IP1L CGGBP1 PIGM RFX5 B3GNT5 MCM9 FBXO25 IER3IP1 IGF2R STAU1 GSE1 NKIRAS2 PAN3 RBM28 CASC3 CS STMN1 LIFR CDK17 TMED7-TICAM2 POGZ WDR26 GRB10 PHTF2 ANP32E ADISSP RPS6KA5 CDK4 SGO1 BCL11B LMBR1 OBI1 PUM3 ATP2A2 MAP4 SYNGR2 TNKS MOB1A ODF2 LDHB MAP3K1 MAPK14 RAB8A JUN AMMECR1 CLIC4 ARRB2 ERBIN PHF10 CEBPG GRAMD1A MKI67 OSBP TGOLN2 BRI3BP DOLPP1 VPS37A WDR43 LMBRD2 EIF1AD NID1 TMUB2 RUNX1 RIMKLB C1orf122 ZIC5 WAPL SMURF2 PPP1R3B SNX17 ATP1B1 HIF1A LLGL1 ELOVL1 MATR3 NUFIP2 VMP1 YIPF6 HEATR1 SKP1 UNG PURB MTDH ZDBF2 ANXA5 RAB21 CRIPT CD109 KCTD5 AGO1 RAB7A TMTC3 FURIN CNOT9 ELOVL5 DPY19L3 TXNRD1 ACTR2 XRCC5 IMPACT GNAS CKS2 MKRN2 PEDS1 TM2D3 BUB3 TMEM33 DEK VCP CCDC50 FKBP4 RUSF1 GRWD1 LCOR DBNL TXNDC12 MRTO4 PEX19 STX7 PSAP DHCR7 FBXO28 HDAC4 TMBIM6 CAPNS1 HIPK1 VDAC3 YARS1 ATP6V0A2 RDH10 RPS16 SAYSD1 ARCN1 KANSL1L ARFRP1 SAMTOR TRAP1 EDIL3 TK1 JAM3 TFAM LARP1 RPRD1A ARF3 RBM7 SH3GLB2 ZNF264 RELL1 TSLIG3A CD46 NPTN SERBP1 NPEPPS THUMPD1 CCSAP PRKAA1 AKAP11 RMND5A GSR CRKL MRPL28 NETO2 TMEM263 LRRC47 LATS1 GOT2 UTP11 SAMD8 ALYREF MLEC LSM4 UHMK1 MED29 TFDP1 NFIB MCM4 DCTN4 CAND1 NUCLEOLIN ZMYND19 LIMD1 NFATC2IP ARL6IP6 USP14 ERCC8 CSNK2A2 SNX3 RSL1D1 SRFBP1 HIPK3 KPNA5 MORN1 ITGAV UBA2 TMEM165 TBL1XR1 PPA2 TMEM245 GATAD2A NONO VAMP3 SNRNP40 COPZ1 FHIP2A E2F7 TJP1 SLC39A10 BMPR2 GPR180 ZNF519 SSR2 HSPA4 PDGFA MRPS35 RACK1 ZNF280C SLC5A3 PRRC1 MAP1B ZDHHC21 TRIP12 TMEM38B SLC7A2 UBXN4 NFYA PM20D2 ATP11B NT5DC3 CPOX MTHFD2 GRPEL1 PTCH1 TM9SF4 BRD3 BNIP2 ALDH1B1 CADM1 CLPTM1 PDIA6 APLP2 ETFA CERS2 SNRNP27 RRP1B ERCC6 C5orf15 BAZ2A PEG10 TMEM167A WDR77 PSMD8 H2AZ2 MCFD2 KDELR1 POLR2D C2orf42 ZNHIT6 UGDH PDRG1 MRPL42 ACLY GNS SH3GL1 BCAT2 PRKAB2 ACTB PPP6C ENPP1 KLHL24 SYNCRIP BMP7 KLHDC3 ZNF516 NAPG PUS7L SMAD4 PACRGL SPINT2 NCKAP1 MOAP1 SUN2 LZIC OGA TMED7 NARS1 MARCHF6 EZR CAPRIN1 FOXP1 UGT8 DYRK1A TGFBR3 NUDT16L1 NUP210 ORC6 DHCR24 ATP9A ZNF507 P4HB DPY19L2 TMEM268 CD59 HNRNPK WRNIP1 IREB2 PPP2CA MZT1 PHF2 FKBP5 DUSP6 STT3A CEP85 UBE2G1 ARMC6 GLCE VPS25 SDC4 MED12L FZD6 SHOC2 ATP6AP1 SREK1 ACVR2B SSR1 ENAH CBFB SRRM2 IPMK TOMM6 HOXA13 DENND6A DNAJB6 AIM2 CFAP97 LAPTM4A CTSB EN2 CLN6 PTPDC1 GK5 SETD5 PCMTD2 ARHGDIA EDEM3 ANGEL2 CYREN FEM1B DPAGT1 NEO1 PPP4R3A NAP1L4 PSME3 DPYSL2 SUB1 KDM3B CPSF2 DDOST RC3H2 UBE2M NFE2L1 COL19A1 RBM15 RRN3 CIAO2A FOXK1 HSBP1 TMEM106B PGRMC1 BABAM1 POMK TRA2B ZNF483 POLR2M TWSG1 RCN2 HNRNPR HBS1L ZMAT3 MPZL3 MED21 CASP2 PDIA4 TMEM106C BAG4 UBFD1 TIMM17B ARRDC4 PPIB SDE2 HM13 SIKE1 CUL5 HSP90AA1 HOMER1 DCUN1D3 RCHY1 WDFY1 TRPC1 KICS2 GNG12 PUM1 OSBPL8 MAPK8IP2 UBE2I ETV5 CELF1 CD47 SGPP1 DDX17 SH3BGRL2 DMD G3BP2 SPEN NSF XTBD1 LPCAT1 MBTPS2 SERTAD4 EXOC8 OGT LAMP1 SFPQ PPP1R15B SNAPIN ATAD2B LEF1 MELK FAM117B VIM TP53RK HELLS FOXJ3 CDC37 AFF4 RAB11A GNA11 RASEF SEPTIN11 OCLN PTPN1

Column: Table_2.XLSX-Gene_Lists-Overlap
Caption: lists relevant for human ASD using a hypergeometric gene overlap test (Figure 1B and **Supplementary Table 2**)  Gene lists used to generate Figure 1B  Click here for additional data file
Genes (256): TMEM167A SUZ12 SERBP1 NPEPPS GPATCH2 TMEM248 MED12L EFNB2 ZBTB34 GNS AGPAT3 EPB41L2 RORA VGLL3 PDS5B MOB1B SLC39A10 DDI2 HIPK3 NAA15 SRSF1 SFPQ PNISR STK24 KCNJ3 AGRN MAP3K2 H3-3B SEC24A GXYLT1 ARRDC4 WNK1 PELI2 SCAI STK38L MDN1 EBF3 SREK1 NPTX1 PEDS1 APPBP2 ADAM10 SATB2 IPO7 PEG10 SETD7 FUBP1 ATP9A GNG12 LPCAT1 MACROH2A1 HYCC1 SH3BGRL2 PARD6B HNRNPF STK35 RLIM PHF6 ID3 MED14 ZNF652 TAOK1 WEE1 CAPZA1 WDTC1 DCBLD2 QKI HOXA13 MAPRE2 PITHD1 HOXA9 AMMECR1L RAB11FIP1 HOXA10 RNF38 PPP1CC ZFHX3 EDEM3 FBXO30 MMD SPG21 CAND1 HDAC4 FUBP3 UBE2K POGZ NR1D2 BRPF3 LIN7C UBE2N MTMR4 TMEM123 GPD2 ATL3 TNPO1 ZNF800 KPNA6 SLC16A1 CBX5 ZNF462 MED13 NEK6 KPNA5 DAZAP2 POFUT1 EN2 SMG1 DCUN1D1 SAYSD1 DPY19L3 RPS6KA5 FEM1B SPOPL AMD1 SCD SNX12 GATA6 DYNLL2 TMBIM6 TGFBR3 GSPT1 MBOAT2 NEO1 AFF4 SLC5A3 SGPP1 NF1 TCF4 CNOT6 PPP4C MSI2 BBX TMEM64 TGOLN2 GFPT1 PTGFRN FAM53C NFIB BMPR2 ZNF24 SMURF2 OSBPL10 SUCO RO60 ATXN3 ZC3H12C LCOR SMAD2 TMX1 CCNY CCT3 AGFG1 ERMP1 PPIG UBE2W TMEM170A TRABD POU2F1 EIF5 CADM1 ZNF280C ATP2B1 PGAP1 NUP210 TMEM170B MBTD1 SEC61A1 UGCG ZFP36L2 VPS4B RUNX1 FZD3 TBC1D4 AXIN1 GSK3B SAR1A CPD EPB41 UPF1 MAPK1 MANEAL PPIF CCDC50 GATAD2A IPMK CORO1C ELAVL2 SHOC2 GOLM1 USP46 MED13L TGFBR1 CNOT7 LIFR SLIT2 CKAP4 TPD52L2 UGT8 PPP4R2 PTPN9 SLC7A11 ARF3 FBXO21 XPR1 CHTF8 SURF4 TMED5 CREB1 SP1 CPEB3 LAPTM4B CRKL ZMAT3 UBE2E2 CBFB AK2 SLC30A7 NETO2 YWHAB BRWD3 CSE1L CPEB4 DCUN1D4 UBN2 NFIA ATP11B SMAD5 PTBP2 DDX6 CTDSPL2 GRB2 DCP2 AGO3 TNRC6B E2F3 SLK MIER3 LMNB1 SZRD1 SBNO1 IKZF5 MAPK14 ENAH NFAT5 SPTLC2 E2F7 KIF3A FURIN NAA50 PAIP2 CASC3 TGIF2 KPNB1 MTDH GPAM RETREG3
